Gene lists read by software from the paper's tables and supplementary files (Rummagene). Names were converted to human gene symbols, whatever the organism studied; row order is not kept.

Genes (125): ISG15 IL18BP ST3GAL6 CD69 SLFN12 MITD1 MARCHF1 TNFSF8 IRF7 SAMD9L USP18 DCK FGL2 CD72 CXCL10 TENT5C CD40 CD86 UBE2L6 AKAP12 NMI IL18 SLAMF8 PARP10 IL12RB1 STAT1 TRIM21 FNDC7 OASL CCND2 HSPA1B XAF1 DHX58 CASP4 DDX4 LGALS3BP DDX60 RAPGEF2 IFNB1 SELL ZNFX1 ISOC1 ARID5A NMRAL1 GP6 PLAC8 GBP5 IRGM FABP3 COL8A1 TSPO IFIT2 CNP TPST1 JAML DAXX DUSP28 POU3F1 RTP4 AGRN GBP3 PARP14 PML SP110 MX2 P2RY14 TREX1 MLKL FCGR1A LY6S RSAD2 MNDA IL10 SLC25A22 BST2 ALDH1B1 SLFN5 TOR3A ACOD1 HSPA1A CCND1 CALHM6 TMEM171 TIMELESS IGF2BP2 PYHIN1 TAP1 OGFR TNFSF10 GBP2 ISG20 NT5C3A MMP13 AIDA IFITM3 PNP IFI35 TGFB3 SOCS1 IFIH1 CMPK2 CTSC SVBP LGALS9 BATF2 EIF2AK2 PARP12 IFIT1 SLC28A2 CCL7 RIGI GBP7 TMEM140 ARG1 STAT2 IFIT3 ZUP1 SLCO3A1 TM4SF1 ZBP1 NOD1 RNF34 HERC6 PDGFC OAS3
Column: mbo002183791st4.xlsx-Sheet1-Gene

Genes (52): MX2 TMEM229B ISG20 TPST1 SCARF1 FCGR1A MITD1 IRGM TAP1 PARP12 IFITM3 MNDA GBP7 CCL7 ISG15 IFIT1 LGALS9 PDGFC DAXX PRSS37 STAT2 FABP3 IFIT2 TREX1 PML TOR3A CNP JAML TMEM171 POU3F1 SLFN5 CMPK2 CXCL10 IFIT3 TM4SF1 NT5C3A LGALS3BP LY6S ZBP1 NOD1 MID1 OAS3 TNFSF8 SAMD9L IRF7 DHX58 OASL RSAD2 XAF1 GP6 ACOD1 RASA4
Column: mbo002183791st2.xlsx-diff_ISGs-Unnamed_0

Genes (543): IFIH1 ENTPD1 PFKL BST1 FBXO32 RNF144B ZNFX1 TRIM21 ANXA3 ETNK2 APOE RAB33A PLIN2 PDZK1IP1 LOXL2 MGLL IER3 IL12RB1 NMI CTSD NDST1 TENT5C MARCO ID3 CD69 NT5DC3 SCUBE1 IFNB1 ABCB4 MLKL CAMP SLAMF9 SORT1 CYCS FBLN2 CCDC86 SLC27A1 CLEC4E CXCL12 TNFRSF9 MGST2 MAMDC2 LZTS2 DCN FGR GPR137B CNN3 SULF2 P4HA2 ZMPSTE24 SOD2 ID1 PRG2 CXCL14 COL5A1 NEDD4 ANPEP PLS3 MITD1 ACTA2 OGFR FSCN3 IGF2BP2 HP CORO1A LST1 FCGR1A DHRS3 ANGPTL4 MNDA CGNL1 NR1I4 BCAR3 ACOT1 NUPR1 CSRP1 SPIB FCGRT CD40 SDC4 RTP4 TNFSF10 CXCR2 HERPUD1 ISG15 SERTAD3 ARID5A KIF3A PTPRF APBB2 ST6GAL1 TM4SF1 STARD4 C3 ITGB7 EMP1 SAP30 NPR2 ZBP1 TAP1 ATP1A3 HERC6 SOCS3 NFKBIZ MEFV GBP5 CLEC7A CCN1 FPR2 ANKRD37 RBPJ TAGAP GCLC RUMY1 TCN1 TIMP1 IL10 CXCL1 TCEAL9 SLC26A11 GLRX LRP1 FAM162A GBP2 NID1 GPX8 MNT PLA2G4F HSPB1 CCND1 SORBS1 HCK RAPGEF5 ARHGAP25 OAS3 CHAC2 SPP1 CCR2 IL2RG PLAC8 ZUP1 STAT1 PDGFC TPM2 RSAD2 ENGASE LPCAT2 KAZALD1 DUSP28 DDX4 CARD11 SQLE ABCC3 TREX1 FPR1 P2RY14 SLFN5 PDK1 FSCN1 PNP PPM1N PARP14 ADAM23 CCL4 MYL9 ATP6V0D2 PGM2 LTF TGFB3 ENPP1 TAGLN2 NCAPG2 PLBD1 MYD88 DDX60 S1PR1 RTL5 TLR1 FKBP11 CSF1 AOAH CTSL GAA HCN3 RNF34 SLCO2B1 PLPP3 NPC1 TMEM140 MFGE8 SRRM2 ENO3 GPR176 BATF PLEKHM1 SCD5 CXCL5 CALHM6 TAGLN TECPR1 CREG1 RXRA CD79B UBE2L6 VAT1 TPCN1 MMP13 CD9 SLC36A2 CD68 GABARAPL1 RAB34 SLC31A2 PLD3 SOBP RCN3 MYH7 ZC3H12C ALCAM SLC25A22 ASRGL1 IFIT3 IRF7 ATF5 CD14 SLAMF8 EBI3 COL8A1 MARCHF1 SLC37A2 FABP7 GLA GP6 CCL2 PIM2 ASPNAT ACSF2 H1-2 ADAMTS2 TREM2 MCM10 EGR1 CNN1 SLC6A12 NDRG4 COL1A1 GCH1 PRSS22 FZD1 GPR141 CYRIA GMPPB TSC22D1 ST3GAL5 SYNPO2 CGREF1 CNP DTX4 MYLK IFITM1 CP CD72 PML SLC46A3 PARP12 PYHIN1 NR1D1 EFNB1 B3GALNT1 IFI35 CCL22 PENK ANTXR2 LTBP2 DDIT4 COL3A1 PLPP1 VASP SGSH FSTL1 JAML CD300E TNFSF8 CLEC1B SELL PRDX5 ZC3H12A CNRIP1 AGAP1 SDC2 GLS2 FHL2 TSPO CCL7 GRHPR TNIP3 UPB1 LGALS3BP RNASE6 CDKN2D AKAP12 DCAF12L2 CD300A RCOR2 PLEKHF2 ACP5 PPARG GPSM2 LAPTM5 ENC1 CCND2 NCEH1 HSPA1B SVBP SYNGR1 ELAVL4 SCIN RNF128 TUSC1 USP18 SLFN12 NDRG1 ISOC1 IL18R1 GPR84 TARM1 PTX3 ARMC3 CX3CR1 CD36 IL1B DHX58 GRAP SMTNL2 TNNT2 TSPAN13 GMPR CXCL2 GPR18 MX2 MMP14 IGFBP7 FYB1 IL18BP IL6 CD38 CALCB FERMT2 TYMS BNIP3 GAS6 PRAM1 LILRA6 TGFBI LIPA SAMD9L PIK3AP1 PLK2 FDPS MTHFD1L BST2 PRRC2B IL7R HEBP1 CFB STAP1 ARG1 PARP10 TMEM176B SLCO4A1 GYS1 LAD1 DBNL ENO1 OASL POU2F2 UCHL1 SLCO3A1 NT5C3A GSTM1 GBP7 IKBKE SPN EPAS1 SAA1 GSTM3 MAN1C1 IL18 CYSLTR1 ST8SIA6 LRRC25 CTSC HK2 STAT2 RNF150 FGL2 KLK1 TMEM86A POR ADRA2A KRT20 LY6S SLC40A1 SP110 RCN1 NPY XAF1 LGALS9 SGK1 PDLIM1 DCK TSPAN4 CXCL3 COL1A2 GLIPR2 F11R DAXX TMEM176A GADD45A AIDA RBPMS2 AIF1 CCN2 TUBB2B EIF2AK2 DMPK NOD1 RAMP1 MYO1B TLR2 SERP1 F10 HSPA1A MAFB SERPINE1 CD86 SLC16A3 APOC1 FCGR2B TPST1 TNF TBC1D2 CBLN1 SERPINH1 CABLES1 CCL8 SLC28A2 IL12B FKBP10 ITGB5 POSTN DUSP3 SPARC ACOD1 IL1RN SGMS1 CASP4 ST3GAL1 TMEM171 RGS14 BCL3 TCF7L2 IFIT2 NMRAL1 LRG1 IRAK3 APLP2 GBP3 F13A1 RIGI BATF2 ASB2 WNT6 ST3GAL6 DTX2 AMZ1 ISG20 GPR162 MICAL2 CCL17 TNFSF14 PCBP4 FABP3 SLC2A1 CKAP4 RAC2 IFIT1 SLC2A6 IFITM3 IRGM ALDOC GOT1 FOS RAPGEF2 ALDH1B1 VDR ZDHHC14 DMWD IFITM2 PMP22 SELENBP1 MAB21L3 PILRA MTSS1 POU3F1 CMPK2 TIMP2 SH3BGRL2 KLHL21 TES LRP12 LMO4 SLA MGP TOR3A FNIP2 CD5L TIMELESS AGRN PMVK TMEM158 SCT IQSEC1 FNDC7 SERPINF1 CAV1 GPNMB CD93 SOCS1 SPATA13 CD244 HIF1A PCOLCE ERO1A MS4A7 SLC43A2 LGMN TSPAN3 GDF15 LCN2 CXCL10 EGLN3 FAM20C
Column: mbo002183791st3.xlsx-Sheet1-Unnamed_0

Paper: PMC5874908
